Gene lists read by software from the paper's tables and supplementary files (Rummagene). Names were converted to human gene symbols, whatever the organism studied; row order is not kept.

Genes (12): CSF3R CXCL2 CXCL8 FCGR3B IL1B LILRB2 MMP9 OLR1 S100A12 S100A8 S100A9 TREM1
Column: v1.xml-Table_2-Gene

Paper: PMC13700161
